Gene lists read by software from the paper's tables and supplementary files (Rummagene). Names were converted to human gene symbols, whatever the organism studied; row order is not kept.

Genes (7): CDKN2B, CHEK2, DIS3L2, GLI3, HACE1, MYCN, PALB2
Column: oncotarget-09-34079.nxml--Gene
Caption: In the remaining genes (DIS3L**2**)  Identified variations and in silico analysesheta/hombMYCNDIS3L2HACE1GLI3CDKN2BPALB2CHEK2

Paper: PMC6183341
